Paper: PMC8179928
Source: Rummagene, which extracts columns of genes from supplementary tables. Genes are given as human symbols even where the study used another organism, and not in the table's order.

Column: 41398_2021_Article_1473.nxml--Genes
Caption: of structural and functional brain changes with genetic variations in ADHD (Tables 1 and **2**)  Functional neuroimaging-genetics studies in ADHDSLC6A39‐6 SLC6A3 haplotype3’ UTR VNTR3’ UTR and intron 8 VNTR haplotype3’ UTR and intron 8 VNTR haplotype, rs37020, rs460000, rs4680COMTSLC6A4NOS1MAOAHTR1B
Genes (6): SLC6A4 HTR1B NOS1 MAOA COMT SLC6A3
